Paper: PMC8914539 (part 1 of 2)
Source: Rummagene, which extracts columns of genes from supplementary tables. Genes are given as human symbols even where the study used another organism, and not in the table's order.

Column: Table_2.XLSX-Gene_Lists-SFARI_all
Caption: lists relevant for human ASD using a hypergeometric gene overlap test (Figure 1B and **Supplementary Table 2**)  Gene lists used to generate Figure 1B  Click here for additional data file
Genes (510): TBC1D31 LNPK TM4SF20 CHD2 PPP2CA NRXN2 DIP2A INTS6 OTUD7A UNC79 ATP1A1 PACS2 USP45 SGSH SET SMC3 SRCAP PHB1 WWOX ASH1L TBR1 DEAF1 AKAP9 LAMB1 NF1 LZTR1 ANK3 ZNF559 PCCA POGZ ANKS1B STAG1 NLGN2 DYRK1A YEATS2 DLL1 ZSWIM6 RAB43 TAOK1 POU3F3 UBA6 SLC12A5 ITGB3 NFIX SETD5 EP400 WDR26 TNRC6B ZNF827 FBN1 RAC1 WASF1 ETFB AHI1 CACNA1C TTI2 KMT5B NR3C2 DOLK ACTL6B MACROD2 SLC35B1 BCL11A CHD1 PAK2 XIRP1 SBF1 HRAS CCNG1 XPC KIF5C TRAPPC9 ZWILCH ERBIN ELAVL3 POMGNT1 WNT1 ASTN2 UBL7 CLASP1 CC2D1A PLXNA4 CEP41 DEPDC5 ARHGEF9 SLC45A1 AMPD1 PARD3B GPC4 CUX1 KIAA1586 PHIP SMC1A FOXP2 PRKCB CYFIP1 RAB2A PHF2 TBCK AMT ZNF8 HDAC8 MYT1L KCNQ3 EHMT1 ZNF517 SNX5 FRMPD4 ZNF292 ZNF774 CNTNAP2 TERF2 CHD7 ZBTB16 SHANK3 CHKB ROBO2 PSMD12 WNK3 CEP135 VSIG4 DLX3 BAZ2B GRIP1 NUAK1 DLGAP1 TRIO AFF2 ILF2 SEMA5A SYT1 KDM3B CIBAR2 CNTNAP3 DLG4 OPHN1 HECTD4 PPP2R5D PTK7 CTTNBP2 CACNA1A CHD3 KMT2A CNTN5 P4HA2 VIL1 MEF2C ZNF548 NAV2 SLC7A5 RALA ATP10A CACNB2 SPEN ASXL3 NUDCD2 RLIM TAOK2 TYR KDM5B UPB1 CAPRIN1 DAPP1 PHRF1 XPO1 RERE CGNL1 BRWD3 SMAD4 HOXA1 KCNS3 UCN3 CNTN6 PON1 NIPBL EEF1A2 ANXA1 GRIN2A KMT2C CUL7 GRIN1 SCN2A GRIK2 ZMYND11 NR4A2 KCNQ2 OCRL TRIP12 ASPM DHX30 TRAPPC6B SATB2 KANSL1 ANK2 RIMS1 RBM27 PRICKLE1 PHF8 CSDE1 FOXG1 HIVEP3 MET ICA1 CTNNB1 CIC SLITRK5 TAF1 NEXMIF NCKAP1 GATM CAMK2A CELF4 TET2 NTNG2 CCNK HCN1 TCF20 RFX3 TRAF7 DHCR7 RANBP17 TCF4 SETBP1 RELN USH2A CNKSR2 SMARCA2 CASK MEIS2 DSCAM NFE2L3 SETD2 PER2 GABRG3 DOCK8 UNC80 ZSWIM5 CDH13 CREBBP UBE3B RORA ST8SIA2 PTEN CPEB4 SON SMARCC2 PAX6 KDM4C NRXN3 RAD21 SLC9A6 UBE3C CHRNA7 EBF3 SPAST SLC6A1 PHF21A CASZ1 VLDLR NACC1 AVPR1A RHEB ARID2 USP15 ZC3H4 CTCF ADA KAT2B KDM6B HECW2 TBX1 PRICKLE2 PREX1 CACNA1H EFR3A PCDH19 ZNF626 KDM5C USP9X JARID2 CDC42BPB RORB ARX CLCN4 PPM1D CNTNAP4 APH1A CUX2 ZNF713 FBXO11 NCOR1 DPP10 NAA15 INTS1 GIGYF1 VIP MBD5 BCORL1 VDR SLC38A10 HCFC1 ARID1B LMX1B PIK3R2 ATRX TBL1XR1 MYO9B MED13L ACTB CDK8 ELP4 ATP2B2 AGAP2 USP7 PTCHD1 KCNB1 VRK3 SHANK1 NR2F1 P2RX5 GIGYF2 TSHZ3 TSC1 KCNJ10 PLCB1 ADCY3 EP300 ALDH1A3 ANKRD11 UBR5 DMD SIN3A NLGN3 LRP1 UNC13A SNX14 ADSL PHF3 UBE3A CAMK2B DNMT3A SCN9A MED13 GRIA2 CTNNA2 RPS6KA3 CNOT3 YY1 PLXNB1 TBC1D23 CHMP1A DIP2C MYO5A EMSY TTN HNRNPH2 PAX5 SLC1A2 IQSEC2 TRRAP SCN1A SCN8A KDM6A FMR1 ACY1 BRSK2 SYNE1 SHOX ASAP2 FOXP1 PYHIN1 MYH10 NTNG1 CHD8 ALDH5A1 PRKN GRIA1 NINL KIF14 CACNA1E PCCB KMT2E CEP290 DENR WNT2 GABRB3 CDK13 SPARCL1 CDKL5 DISC1 HDAC4 NFIB LEO1 DLG2 ZNF18 HIVEP2 SOX5 NLGN4X DPYSL2 PAH MFRP STXBP5 NSD1 DMPK YWHAE CCT4 SMARCA4 SETD1B DYNC1H1 CACNA1D GPHN CHAMP1 MAGEL2 SLC6A3 TH AGO1 CIB2 VAMP2 RALGAPB GABBR2 NLGN1 GALNT8 MBOAT7 GGNBP2 GABRA3 CTNND2 WAC WDFY4 GRIK5 PAK1 IRF2BPL BCKDK QRICH1 NBEA UBR7 APBB1 ATP1A3 CACNA2D3 UPF2 ZNF462 TRPM1 UPF3B GRID1 NTRK2 PRKD2 TRPC6 HERC2 TMLHE KAT6A HUWE1 TANC2 GRIN2B MED12L CNR1 AHDC1 STXBP1 SRSF11 PRR12 VPS13B SIK1 KPTN UBE2H HEPACAM SHANK2 CUL3 WDFY3 PACS1 ALG6 RAI1 OXTR OR52M1 RNF135 DDX3X UBN2 TAF6 HMGN1 ZNF804A PRODH CYP27A1 USP9Y SYNGAP1 ZNF385B MECP2 CNTN4 PRKD1 AGO4 SLC7A3 KATNAL2 BTAF1 WDR93 THRA PTPN11 ZBTB20 YTHDC2 TSC2 ACHE NRXN1 VASH1 ADNP TCF7L2 C12orf57 TLK2 SAE1 AUTS2 RBFOX1 HNRNPU KIRREL3 MTOR BRAF AP1S2

Column: Table_2.XLSX-Gene_Lists-SFARI_songbird
Caption: lists relevant for human ASD using a hypergeometric gene overlap test (Figure 1B and **Supplementary Table 2**)  Gene lists used to generate Figure 1B  Click here for additional data file
Genes (281): DDX3X CDC42BPB CCT4 ARHGEF9 CUX1 SLC7A3 PLCB1 BCL11A PHF21A ZNF804A CPEB4 GPHN CTCF SPAST YWHAE MEF2C PPP2R5D HERC2 PCDH19 CASZ1 SMC3 SLC1A2 RALGAPB SNX5 NAA15 CAPRIN1 CELF4 TBC1D31 NAV2 SIK1 NCKAP1 RAD21 CHD2 ASTN2 CTTNBP2 BRSK2 VPS13B PHRF1 ZWILCH TSC2 CGNL1 SMARCA2 ATRX ELP4 ZSWIM6 NLGN3 KCNQ3 KCNJ10 HEPACAM UBR5 MED13 NTRK2 NSD1 PRKCB C12orf57 KMT2A CHD1 CNTN4 UNC79 DPYSL2 UNC13A DOLK ICA1 CACNA2D3 EP300 AGO1 USH2A SETBP1 PREX1 PTPN11 ZNF385B SIN3A POMGNT1 YY1 ATP10A RERE PIK3R2 FBXO11 DIP2A TBCK EEF1A2 TRRAP EFR3A FOXP2 HDAC8 ASH1L TNRC6B CNTNAP4 YTHDC2 AHI1 DLG2 RAB2A ARX BRWD3 DENR TAF1 ARID2 KDM4C GRID1 EMSY SLC6A1 KMT2E ZBTB16 GPC4 MBD5 RBFOX1 BCORL1 TRAF7 CDK8 USP15 MED13L HDAC4 VLDLR TCF20 SETD2 NLGN4X ASXL3 ANK3 KIRREL3 SLITRK5 GRIA2 ZNF292 NLGN1 ANKRD11 LZTR1 SNX14 USP9Y CDK13 AUTS2 TRIO ZNF827 CAMK2A SPEN CACNA1D DMD YEATS2 SYT1 PHIP SHANK3 GRIK2 KDM6A TET2 USP45 CYP27A1 PER2 LEO1 ATP1A1 SATB2 HECW2 SCN1A NRXN1 UBE3A PTCHD1 CHAMP1 ROBO2 CNKSR2 CNTN5 CAMK2B DHX30 ITGB3 GRIA1 SHANK2 KIF14 RBM27 UBN2 PSMD12 HMGN1 FMR1 WASF1 ANK2 CEP290 PTEN AKAP9 WNT1 SLC12A5 HNRNPU ANXA1 FBN1 AHDC1 MYT1L ZNF462 SYNE1 FOXP1 RHEB SON ADNP WAC TSC1 HIVEP2 CNTNAP2 AMT PRKD1 INTS6 MTOR CNR1 RIMS1 AFF2 KMT5B ELAVL3 GABRG3 TBC1D23 CSDE1 MEIS2 NRXN3 BTAF1 NF1 ACTB MYO5A ASAP2 UBE3B TERF2 SCN8A PCCA XPC CDKL5 SLC7A5 KAT6A DYNC1H1 OCRL ANKS1B CEP135 SLC38A10 SLC9A6 XPO1 CEP41 PARD3B TBL1XR1 ATP2B2 TAOK1 UBA6 RAC1 CTNNB1 SETD1B PRICKLE1 TLK2 GIGYF2 CHMP1A SCN2A UPF2 WDFY3 TRIP12 CACNA1H RORB CACNA1C GRIN2A VSIG4 FRMPD4 UPF3B PCCB WWOX PHF2 OTUD7A CLCN4 ZMYND11 PHF3 CACNA1E ERBIN NR3C2 ADSL CYFIP1 PLXNA4 CTNND2 LAMB1 GABBR2 ADA MARCHF2 KMT2C RFX3 EP400 USP7 GRIP1 BAZ2B UBE3C NUDCD2 CLASP1 MYH10 UPB1 HRAS OPHN1 CUL3 NBEA

Column: Table_2.XLSX-Gene_Lists-CHD8_enh
Caption: lists relevant for human ASD using a hypergeometric gene overlap test (Figure 1B and **Supplementary Table 2**)  Gene lists used to generate Figure 1B  Click here for additional data file
Genes (1166): SCRN1 LRP3 SPATS2L PIAS1 FLYWCH2 GTF2I TLK1 SEMA4C SKAP2 UXS1 MED18 ZNF333 NRARP SIPA1L2 BMERB1 RESF1 OTULINL PRNP MSANTD1 PTBP2 GDI2 TNPO1 ZFHX3 HTRA3 TMEM212 RUMY4 FANCL HNRNPA3 PGLS PIK3C2B ATP5PF PET117 PPP4R2 ANKFY1 ZDHHC17 SPA17 NSMAF LRP5 CIRBP FAXDC2 DBF4B PUM3 PARP6 ZNF428 TINCR LRCOL1 INTS6 FAM193A BICRAL SMARCD3 COL5A1 MOB3A SETD2 XPA ZFP82 ESR2 FGD4 ARNT2 RNF38 SPRY4 GABPB2 CBX6 DGCR8 CCSAP ZNF609 ZNF704 ZNF251 ZNF32 KANK1 SPOP TUBB3 DLG1 ICA1 ECPAS STK35 TMEM131 BORCS7 HMGXB4 BMPR1A PDCD4 ANKRD10 PPP1R21 TCF7L1 TBCA EXOC7 YDJC SOX1 ITCH ADGRL1 RGMA SPAG9 CEP85L UQCRH PTPN21 MACROH2A2 ATP6V0C USP14 NCKAP5 CUL1 IDNK LMO4 SPIN1 SYNM HS3ST3A1 SPMIP3 ANP32B MGARP DEGS2 GOLPH3 RABGAP1L UBTD2 ARHGEF12 ARID4A ASXL1 MAML1 GPR39 SLC25A29 KLF7 PDE10A ZBTB2 EGR3 CYB5R3 PRRC2B NCOR2 NPTN TNRC6C RDX SAV1 VIRMA SLC38A2 CLDN12 RND3 ITPKB UBQLN1 DERL1 ABI2 MAP4K4 NAALADL2 ZBTB8B INHBC DLL4 MAP1B FBRSL1 ZNF454 TNRC6B CYP20A1 FAM171B HSF5 PFDN4 CAPZA2 ARHGAP21 JADE1 NANS SRSF11 CD276 USP48 ZNF737 ELAC2 ADSL ANGEL2 HNRNPA2B1 RIMBP3C SPATA31G1 PMP2 GTF3C6 MLLT11 ZEB1 NFE2L3 ZNRF3 SCAPER RAD54L DHX30 ARAP3 CACNG7 PTPA RGS12 COX5A FBXO11 ZC3H18 PRAM1 PCNX4 POLG SLC45A1 AFF3 FGD6 MTCL1 ZNF710 GSE1 ZSCAN16 PRRC2A ZBTB42 PATJ GZF1 YPEL5 CDK5R1 GUSB CFL2 LAMTOR5 RBX1 GJB1 ARHGAP39 CREBRF ZNF608 FBN3 CECR2 ZFAND3 SCLT1 CYB5D2 AGFG1 DCUN1D4 POP7 AMZ2 DNAH2 SYT14 AAAS DDX6 DNAJA2 RMI1 ZNF718 TADA1 TREH SLC71A1 NCOA6 GAP43 HYAL2 BRD1 NCALD BLM RNF4 C7orf25 FHOD3 CACNA1A STK24 WAPL MFF ACBD3 GTF2A1 REV3L HECTD1 KDM1A FKBP5 BAZ1B CITED2 UNC93A EFNB2 TMEM25 PC ZNF362 HMG20A TRIP4 KCTD3 SZRD1 CWF19L1 PSMD3 MZF1 CDK17 KPNA3 BCOR FARSB C9orf50 CSRNP3 YWHAH MAP3K2 SKOR1 PHYH CDC42SE1 TMEM182 FABP5 GLI2 MAPRE3 COXFA4L2 CCDC40 PHIP GXYLT2 AIFM2 METTL9 AIDA TANK PCBP4 SCMH1 IRF2 GYPC GPR153 GSC2 PTPN18 TGM3 LZTS1 ANP32A DYNC1H1 STRN3 EBPL PPP1R9A CDH11 URGCP-MRPS24 BEND6 NIPSNAP2 IL12A CENPV NLGN4X TAOK3 SMARCA2 DYRK2 TRIO TEX29 VAC14 TMX3 TMEM231 AKAP8 WIPF3 KIF5B TLK2 GNB1 PIM3 COL15A1 BCL11A VPS54 VAMP3 BDNF GRAMD4 REEP2 WDFY3 NAMPT HNRNPD LRRC34 GET4 CAPN2 PLPPR4 ZNF618 SORCS1 RCN2 ACOX3 SSU72 IRF2BPL ABRAXAS2 CD247 CDKL1 MYO1D TSPAN5 ANTKMT NDEL1 KCNA2 ITSN1 ARPC5 VOPP1 RFX7 CLPP PRELID3A MARCKS CNTRL B3GNT5 RNF224 PTBP3 GPRC5B PRKAR1A PYGO1 SOX4 SLC60A1 CAPNS1 ZC3H6 DNM1L ATXN10 RNF208 NCAM1 VEZF1 RIN2 FLYWCH1 RAI1 AGPAT4 NCOA7 TRIM24 NBAS MCM9 NLGN1 FURIN WASF3 ADGRL3 SOX21 CLCC1 FAM156B TRARG1 DDX5 DDX59 PHF21A LSAMP SGCE PPIAL4A FGF1 EZH2 ACTN1 H2AC17 LCORL SAFB2 PPA2 PEX19 ID2 TENT4A LONRF2 PIK3C2A TBXAS1 SNRPB2 RGS10 SOD1 TMEM168 BTAF1 GCLC APC2 GORASP2 ACOT7 FBRS ACVR2A ATF1 ZNF532 DENND6B CPSF6 PSMD11 SFPQ TGFBR1 GNB2 TET3 TUBA1C LDB3 CBX8 TMEM39B EIF4H MIDN TNRC18 BDH1 PCBP2 FNBP1L QRFP NEMF MAP4K5 LRRC74A FNBP1 TMCO5A LLPH EPC1 ZHX2 EN1 CDHR3 ARHGEF4 CD180 FES C5 RASSF2 CXXC4 METTL2B BTRC PIGL RERE KLHL24 ZNF772 MTSS1 FOXL2 B4GALNT2 SLC66A2 CDK5RAP3 PRR14 ACO2 INTS14 WDR45B ADAMTS10 SETBP1 UPK2 CDC42 HYDIN THOC1 TTC39B CUBN PTPRS AP1S1 MAPK11 NRDE2 KLF12 RPL6 BMI1 ABL1 CHAC1 NCAN SLC9B1 CAST DOT1L PSMB2 MRC2 NRP1 ANKRD40 QSER1 PHF5A RAB14 NXPE2 SNAPC4 TMEM160 HINT1 SEMA7A TOMM20L AK4 XPO7 ACSF3 YY1 STUM GNAI2 LRRTM2 FMC1-LUC7L2 MACO1 NEMP2 HEXIM2 TOB1 MBD3 RAVER2 INTS15 CALM1 SLC17A7 BAZ1A NR4A2 C7orf33 TKT AGAP1 FAT3 PPM1E PIK3CB PARN PLAC8 HIPK2 ASF1A ARHGAP8 TDG MMADHC TTYH3 KCNN1 CPA2 SH3GLB1 NRP2 TEF GIGYF1 RWDD1 HYAL1 IFIT5 HNRNPM LAMB4 CADM1 DAPK1 DNAH14 GLCCI1 H2BC17 MAP10 MN1 NCOA1 ZMYND8 CBX3 KMT5B HNRNPR RBM33 MEF2D DEF8 ENAH FAM156A HNRNPLL KIF11 ANKRD30BL ABHD5 PHF21B ARL8A IFNGR2 C1orf216 TMEM38B ZFP36L1 PSMD14 FAM20B FBXO36 ZSWIM2 NCKAP1 EGF GLIS2 SRC ELF2 ATP1B1 ZNF292 DNMT3A GGNBP2 UBE2D2 FKBP1A ARID1A PARD3 PDS5B IER5 PLPPR5 FBXO16 BIN1 PGD MYH10 SUMO2 AKAP13 CYSRT1 MTCL3 NR1D1 CYRIA TOB2 MAP3K12 MCF2L2 MGST2 SCRT1 LANCL2 ARRDC3 YBX1 ZNF350 SCGN IGLL1 KIAA1549L OR2B2 NADK CCDC24 TSLIG3B IGF2BP3 SLC28A3 CDK14 DHRS11 EHD2 TLE2 ZFAND5 LETM2 C11orf58 FNDC3B CRYZL1 FARP1 TTC28 WDR73 SPACA7 B3GALT1 EPHA3 TCF12 VDAC1 ADGRB2 ANKRD11 RNF13 HPS6 FYN C12orf75 RAPGEF1 EIF4E PITRM1 TASOR2 CARMIL1 SNX10 TUBA1A NCF2 ZNF629 ACTN3 AUTS2 CNTF C2CD4B CHMP6 LIG3 XAGE1A ELOVL5 RAB8A FITM2 KIAA0408 CCDC97 FAM76B ELAVL3 RC3H1 PROC TDP1 CEP170 FAM133B FBXL14 HSP90AA1 CARMIL2 MAGED4 TOP2B GOLGA6L7 ZMYND11 SMAD5 MELK FRMD4A ZNF462 ZNF614 ELK3 UBE2J1 MYO5A ZBTB20 RNPEP COQ2 ADD1 ANKRD50 TMEM242 NBPF1 TSC1 ANKRD9 CNBP CDCA7L SLC38A4 YEATS2 ZKSCAN8 RBL1 SMAD7 EPS15 MAP2K4 KCMF1 VPS37D PCDH18 IRF2BP2 FBXW11 DSEL LONP2 EVL CPEB3 SLC23A2 SOCS1 TIAL1 FOXO1 FBXW4 UBASH3B LARP1 PAPOLA TMEM18 EDN2 LRRC41 BCL9L COIL RBMS1 NSFL1C NUCLEOLIN PCDH1 ZFP2 THAP4 UBC TRRAP GPR132 OPA1 IGSF8 PKN2 CAND1 PFN2 PIK3C3 GTF3C2 ZBTB18 ADGRL2 CHD9 TRIM8 BARX2 NHLRC3 MACF1 PTPN9 SBNO1 ZBTB10 NELFCD PTBP1 IGF2BP2 KIF16B HAAO OR2K2 ZNF581 CTCF POU2F1 KIF1B PHF2 SEPHS1 DEDD2 SYPL1 KCNA10 MTMR4 ZNF395 CCDC9B RGS9 NCOR1 IGF2BP1 CROCC SMARCE1 LARP1B ATXN7L3 GMFB POLR2I FNBP4 NDST2 CBX7 AKAP6 LONRF1 HIVEP2 AKNA SAMD12 CSNK1G3 TFAP4 COPB1 CTBP2 ZBTB8A PDGFB NDFIP1 FAM168B C6orf118 PSMG4 FYRD1 CHKA SCARB1 ZFP36L2 AGO2 DOCK7 USP47 PIK3R1 ACTG1 TP53BP2 PSMB4 KIF26B APBA2 PAIP2 ARPP19 POU3F3 COLEC12 GPM6A SPATA31A7 ATL1 KDM3B JAG2 ZC3H7B FGF9 NAA25 FLRT2 MAML3 OAT H3C12 IPO5 TRDMT1 SSBP2 EML1 TBCC SENP6 RHEBL1 MEIS2 CRTC3 EFNA5 PRND SACM1L RAPGEF5 PPIL2 PLET1 ZC3H4 INO80C PTP4A1 CPA4 SPMIP2 CPA6 BRD4 HAPLN4 ZNF460 NSF ELOVL6 TRIM69 NPAS3 APP ZNF592 TTC32 KDM8 PRPF18 ATG10 NFAM1 RPS14 DOK5 SOCS6 RPRML REPIN1 WNT7B ATP2A2 COPS4 KLHL23 SDCCAG8 AP3B2 CCNJ ZZEF1 SCAND3 MIA3 NTRK2 PHKB DMRT1 THRA CAMTA1 DHX40 NFIB PRP4K ZRANB1 SANBR GUK1 AXIN2 SCAF8 C5orf34 SORL1 MORF4L1 SESN3 NAV1 NT5C3A TET2 KLF6 CPNE1 SYNE2 PLN RAB12 ANKRD13C FAM20A GRID1 MAPK8IP2 ADAM29 KIF27 SECISBP2L DIAPH1 NSD3 FHDC1 ERBIN NRF1 LDLRAD4 CBX4 CIPC DIP2C HAPSTR1 PPM1L ZNF746 LPCAT4 ARFGEF1 NSG2 SPINDOC PTPDC1 INSIG2 AKAP12 NOL4L SLC6A9 VCP WTAP LRFN4 ITSN2 ATF6 PHLPP2 EXOC6B HNRNPU WNT3 PLPP7 KMT5A TPM4 BUD13 DRC8 STK39 C17orf75 MARCHF7 MORN4 NLGN3 REC114 NCAM2 KNOP1 MRPS9 HIPK3 HMGB1 BBLN MNAT1 SLC25A1 ARHGAP12 LDB1 TEX44 GPD2 TOR4A GPR84 SLBP CEP95 N4BP1 NCAPG SIL1 ARID1B SOCS5 C5orf15 CERS6 NUCB2 IL18BP CDC27 KPNA6 TLE6 PPP2R5C NPVF CRELD2 AGTPBP1 PHF3 SKP1 ARHGAP32 LRRC7 FRA10AC1 PRKCSH SPRED1 ZNF282 USH2A SMDT1 DPH1 KCTD6 STX10 PAQR3 PSMA4 ABCC12 DNAAF4 SSB OAZ2 MEF2C TNFRSF11B LIPT2 DIP2B CASD1 ELK4 PAQR7 IER5L ARHGEF17 CAMK2N1 ZFP91 KAT6A CSNK2A3 RALA ALDH3A1 ATP9A PAIP1 DIS3L BEND3 MSH6 LSM4 TOMM34 ERAP1 ATG4B E4F1 LINGO1 TIAM2 HDGFL3 HNRNPUL1 MRPS18B YWHAE SLC29A4 KLHL22 PBX1 PPP1R10 PPP3R1 C16orf82 TRIM2 SLC38A3 FHIP2A TACR3 RBM12 HSF2BP ZMYM1 RBM25 ACAT2 SLC9B2 TDRD3 SDCBP KCTD18 CTSH BAHCC1 PPP1R9B ULK2 ELAC1 TM6SF1 FBXO42 VAMP7 GNAZ CTSF MYO1F ZNF793 ZNF518A NETO2 AMFR RPTOR TBC1D16 SAAL1 MAP3K4 DMAC1 ZNF638 SHLD1 GPR146 GBX2 PGPEP1L MSI1 GDA EFCAB11 C2orf42 IPMK PLA2G1B DKK3 PLCB2 POGZ PDE6D ZNF398 MKNK2 VLDLR MALSU1 CNRIP1 SIN3A COXFA4 SLC35F5 NDUFB9 CELF2 FKBP9 ZFP14 AMD1 CIC PLEKHO1 IER2 SNX9 GRHL2 DCAF5 DNAAF5 BICRA NDST1 ABCC4 MYEF2 B2M SELENOT SUZ12 MEX3B TMEM121 GALNT17 DPYSL5 TBL3 VEZT CLEC2L NNAT WDR5 CYP11A1 KLHDC1 NUAK1 ROCK2 TRA2B SPACA6 MSX2 KIF2A HINT3 NCOA2 ANKRD39 IL1R2 ZDHHC14 USP34 ZNF655 RELT LRRC37B ZFYVE9 CELSR1 PTMA PM20D2 CCN6 RGL1 LEMD2 LPXN DNM1 REEP3 LBR SCOC ATL2 CMPK1 CCDC106 TMEM50B DGUOK ZSWIM6 FOXN2 SPOCD1 PEBP1 AKT3 SLC16A14 INO80D LHFPL6 NRCAM WDR47 CLIP1 VAPA DENND4C GALNT3 VEGFA ZDHHC24 UCK2

Column: Table_2.XLSX-Gene_Lists-FMRP
Caption: lists relevant for human ASD using a hypergeometric gene overlap test (Figure 1B and **Supplementary Table 2**)  Gene lists used to generate Figure 1B  Click here for additional data file
Genes (827): ADGRL1 LMTK3 PLPPR4 CLCN3 HCFC1 KMT2E APP RERE OGDH CLASP2 PREX2 BRSK2 SMARCC2 WWC1 PPARGC1A DDN FYN NCOA2 AP3D1 PPM1E LRRC4B MAPK8IP3 PITPNM2 EXTL3 WASF1 GRK2 CRMP1 SLC6A1 PINK1 TTLL7 STK25 NRIP1 SLC25A23 PLCB1 JPH4 FOXO3 DUSP8 ARHGAP21 ALS2 MAP3K12 IPO13 CACNB3 LRRC41 SPARCL1 ITPR1 SORT1 SUPT6H SYNGR1 IPO5 HERC1 MYO18A UBR3 DOP1A SPTBN1 HIPK3 UBQLN1 ZHX3 TRIP12 DSCAML1 PCDH7 XPO6 EIF4G1 PCDH10 GPR162 HIPK2 MTMR4 NLGN2 BCL9L ZER1 NCOR2 HERC2 GRIN2A WNK1 PTPRT CHST2 DCLK1 TAOK1 MIB1 AKT3 PCNX3 FASN NWD1 CPT1C TUBB3 ATP5F1B PHYHIP CACNA1G PTPRN2 IDS AFF3 APOE ACO2 ATP6V1B2 MAP1B ANK1 ABCA3 RAPGEF1 UBE3B HIVEP2 CDC42BPB FCHO1 MED14 SGSM2 SHANK3 ITSN1 AP1B1 NCAN TEF SAMD4B TSC22D1 LMTK1 TOGARAM1 MAPK1 PJA2 MAST1 ARHGEF7 SEC16A SYNPO DTX1 DLGAP4 HSP90AB1 AGO1 KMT2C PHLDB1 FAM120A EHMT2 SV2B UBE3C SPRED1 ATF7IP DPP8 BRD4 DICER1 ADARB1 CHD3 TTBK2 SETD5 LYNX1 FKBP8 PLD3 CLEC16A TLN2 MBP RGS7BP PTEN AAK1 PITPNM1 GIT1 DAPK1 ZMIZ2 SCN8A FHIP1B KCNQ2 PCNX2 PCDHAC2 ACLY NCDN PCDH9 SLC17A7 KIFC2 SOBP SYT1 ZCCHC14 PRICKLE2 STOX2 MAP4 CPLX2 SECISBP2L B3GAT1 ZNF536 RAPGEF4 SV2A CHD4 ASH1L TLE3 KCNA2 OXR1 ATG9A PTPRJ RHOB NOMO1 FRMPD4 NACAD SPRN NBEA PHF20 DENND5A ATP6V0D1 FSCN1 USP22 CREBBP MBD5 ATP5F1A PIGQ SREBF2 HNRNPUL1 KCNMA1 PTPRG RASGRP1 RHOBTB2 GRIK3 PPP2R1A AREL1 STXBP5 TNRC18 PLXNA2 SPAG9 SORBS2 NTRK3 SNAP25 ULK2 UBR5 FAT4 APBB1 SNPH LARGE1 ADCY5 WNK2 ANAPC1 ARHGEF4 LRRN2 RYR2 TNKS HDAC5 GLUL GNAZ TSHZ1 NAV3 LLGL1 SRRM2 DIP2B DAGLA PCDHGA12 MAP2 QKI NEURL4 NSMF MADD ARVCF NCOR1 NSF GBF1 CHD8 BMPR2 ADGRB1 HIPK1 ATP2A2 MAST2 GRIN1 CACNA1B ARID1B SLC22A17 GARNL3 MED13 ADNP SEPTIN3 TENM2 ENC1 NUP98 R3HDM1 PRRC2B MAP4K4 IGSF9B PTPRD THRA PCNX1 ARRB1 ATP1A2 RPH3A ZMIZ1 BIRC6 DOP1B ARHGEF11 DOCK3 BCR SLC24A2 ATG2B CELSR2 HDAC4 TSC2 ULK1 AP2A1 HUWE1 SLC4A8 SYT7 SORL1 GRM5 USF3 TRAK2 FOXK2 PREX1 CAND1 GPR158 RIMBP2 NAV2 ASIC2 AGPAT3 NFIC EIF4G3 CAMK2N1 BLTP1 ARHGAP33 FAT1 CYFIP2 RPRD2 PTPN11 MAN2A2 OLFM1 UBQLN2 PRR12 KDM4B NCS1 CACNB1 RTN4 TSPYL4 PIP5K1C TANC2 PRKACB TRIM2 ABCG1 BSN NCOA6 USP34 EPN1 KMT2A TRPM3 VPS13D DLGAP1 TTBK1 CDK16 SHANK2 PSAP FAT3 HTT GNAS USP32 TMEM8B GABBR1 SIPA1L1 CAMSAP2 AFF4 MTCL1 ATP13A2 SEZ6L2 HEATR5B NCOA1 TMEM151B SMPD3 SIPA1L2 FBXL19 NLGN3 TMEM151A PACS2 SALL2 GPM6A CACNA1E CEP170B NF1 ATP9A INTS1 SYNJ1 RUSC1 SKI SYNGAP1 PPP1R37 ANKRD11 HK1 SEC14L1 TSPOAP1 DNAJC6 TRIM37 MAGI2 NRXN3 NEURL1 CIC PDE4DIP KIF5A CDK5R2 LHFPL4 GTF3C1 ATP1A1 DAB2IP RUSC2 SRCIN1 CNP AGAP2 RIPOR1 SPTBN2 HIVEP1 SLC8A2 CDK5R1 ANK3 SCN2A ZNF521 PPFIA3 TRAK1 MMP24 RAPGEFL1 RPTOR TTYH3 WDFY3 PRPF8 YWHAG SASH1 CCSER2 KCNT1 SLC12A5 AKAP6 ZNF462 CACNA1I PDE8B CTNNB1 SPIRE1 DOCK9 MAPK4 PFKM ATP2B2 TAOK2 GRAMD1B FRY MGAT5B PDZD2 ARHGAP23 KAT6A CLIP3 DGCR2 INPP4A ARHGAP32 BPTF SLC1A2 DYNC1H1 TRIO MEF2D COPG1 DNM1 WDR13 SPTAN1 PRKCB VAMP2 KIF1A TRO LRP1 SAP130 EGR1 KLC1 SRGAP3 ARHGAP35 LARS2 NHSL1 ARNT2 EPHA4 TMOD2 ARID1A SBF1 GAS7 STXBP1 CABIN1 ABR CASKIN1 CTBP1 DTNA DLG4 MAPKBP1 RC3H1 DPYSL2 LZTS3 ZNF704 DMXL2 AGO2 JAK1 C2CD2L DIRAS2 TNK2 RALGDS CALM3 ZFHX2 DLC1 TCAF1 KCNH3 BCAN MINK1 SH3BP4 TRRAP DIP2C IQSEC2 GABBR2 MAST4 LRRC8B MAZ PPP3CA CADPS BRSK1 EEF1A2 CELSR3 ARFGEF1 IRS2 SETX PTPRF ALDOA TSPAN7 NPAS2 ZEB2 MYO5A PACS1 HMGXB3 MACF1 TRAPPC10 SEPTIN5 KCNH1 CLASP1 REV3L SYMPK CPE PLP1 KCNC3 SYNE1 PTPRS SCAF1 NDST1 TCF25 TRIM3 LPIN2 NGEF TRIL TCF4 FAT2 VPS41 CLTC CDK17 TBC1D9 PHACTR1 MYT1L R3HDM2 DIDO1 TNPO2 MPRIP TTYH1 PLXNB1 UBA1 ATP2B4 KDM5C DOT1L CKAP5 NAV1 RALGAPA1 XPO7 SPTB DCTN1 ATP1B1 DLG5 CBX6 AGTPBP1 ASPNAT MON2 NCAM1 MED16 CLSTN1 GSK3B ARHGAP20 DSCAM ATXN1 AGAP1 NISCH CTNND2 TNS3 PTK2B KIF21B ABCA2 TMEM132A LRP8 DOCK4 ARAP2 PER1 PLXNA4 MARF1 CAMSAP1 ZC3H4 AHDC1 RUBCN NDRG2 SPEN ARFGEF3 TCF20 ELFN2 KIF1B CUX1 DLGAP2 UQCRC1 ADAP1 GPRIN1 KIF21A CALM1 KCNQ3 PPP6R2 TMEM63B RAP1GAP2 PCLO MYO10 CIT BLTP3B PI4KA BAG6 KLHL22 RALGAPB ATP6V0A1 CAMTA1 EHMT1 ADGRB2 DMWD RAP1GAP AP2B1 LRP3 GCN1 TIAM1 CELF5 MAPK8IP1 GRIK5 UBAP2L TRIM9 MYCBP2 DIP2A AKAP9 CDKL5 TNRC6B ZNF365 MRTFB PLCH2 ARHGEF17 MAGED1 LMTK2 NCKAP1 PEG3 GNAL KDM6B KALRN CUX2 BAZ2A CDC42BPA PGM2L1 PRKCE EML2 SLC8A1 SLC12A6 CRTC1 PUM1 ZFYVE1 AGAP3 HCN2 GRM4 KCNH7 PDE4B LINGO1 PLXNA1 PDS5B SPHKAP HIVEP3 UNC13C IQSEC3 PPP2R5B NR2F1 TBC1D9B CAMKK2 BAP1 APBA1 SMARCA4 AUTS2 GNAO1 ADD1 USP5 RTN1 APC ARHGEF12 PDE2A APC2 ARHGEF2 CKB PAK6 TRIM32 SPEG NDRG4 PLXND1 NTRK2 PTPN5 SEC23A CAMK2A POLR2A KNDC1 SCAP ZBTB18 SGIP1 TENM4 RELN USP9X KCND2 PPP2R2C ZNF106 SMG1 PHF12 PTCH1 MTSS2 FAM171B DLGAP3 HDLBP FBXL16 PCDH1 ADGRL3 NEDD4 PKP4 EEF2 NFIX SNAP91 MYO16 ARF3 CPLX1 PCDHGC3 KIF5C DISP2 ANK2 APLP1 GTF3C2 ATMIN TTC3 ZNF827 EIF4G2 CHN1 MYH10 SMARCA2 ZNFX1 EP300 MED13L ZC3H7B GNB1 PUM2 MTOR STRN4 PTK2 PIKFYVE WDR6 EMC1 CACNA1A TPPP AMPH ATG2A ARHGAP44 CUL9 NPTXR ADCY1 SLC6A17 MFHAS1 CHD6 SON GRIN2B PSD SYN1 RAPGEF2 AGRN KIF3C CHN2 JPH3 DLG2 GPAM NRXN1 UBE2O ARID2 PKD1 ELMO2 ANKRD52 MICAL2 UNC13A TTC7B SHANK1 PRRC2C SCD5 PPP6R1 COBL NSD1 SIPA1L3 FBXO41 PDZD8 IPO4 DDX24 BLTP2 AP2A2 LRRC7 SLC4A3 TRPC4AP ARPP21 PLEC RTN3 DHX30 EPB41L1 CAMTA2 ZSWIM8 ALDOC DST ACTB TULP4 BRINP2 KCNB1 ATP1A3 FAM91A1 RASGRF1 UNC5A CAMK2B SLITRK5 ATN1 PRRC2A RTN4R CHD5 PCDHA4 MAP7D1 ICE1 ZYG11B NRGN DMTN RC3H2 MAP1A PPP1R9B ANKRD17 SLC4A4 NRXN2 TNIK DCAF6 ZFR DGKZ PRKCG EP400

Column: Table_2.XLSX-Gene_Lists-miR-128_Targets
Caption: lists relevant for human ASD using a hypergeometric gene overlap test (Figure 1B and **Supplementary Table 2**)  Gene lists used to generate Figure 1B  Click here for additional data file
Genes (1203): FOXB1 TMEM120B PRDM16 BRWD3 APBA2 IGLON5 TERF2 PTCHD4 SNX12 NEMP2 WIPF2 TTC39A KLHL31 CCDC85C NR5A2 BLTP1 KCND3 TTC9 LMX1B CASP8 SPRY3 NPTX1 PLPP3 CSRP2 KITLG DTNA TLK2 FCHSD1 AGRN UNC80 HNRNPF RAB4A SP2 NR1D2 ELFN2 MET GPATCH2L AGO2 PXN PTGER3 GSPT1 SERBP1 CRTC1 ITSN2 MCF2L TIAL1 RESF1 FBLN5 TBC1D13 BEND4 RXRA PHF6 MAPRE2 SMIM14 FUBP3 POU3F3 PPP1CC SLC7A14 CYP39A1 USP46 MKNK2 TMEM229A REEP2 CCDC28B ZBTB34 JCHAIN APEX1 FAM222B ADD2 PDE8B NAV2 MBLAC2 PPP4R2 IKZF2 ATL3 E2F3 NXF1 ADCY6 MICU3 ZNF280C UGT8 COMMD3-BMI1 DUSP18 TRPV3 NETO1 BMP2K MYBL1 PDIA5 PKIB POGZ EFR3A PTPRB ULK1 TYW1 CACNA2D3 BAG2 MXI1 ST6GALNAC3 FURIN CLCN5 CDH11 PDPK1 RSPO3 FAM53C ZKSCAN2 PPP1R9A TNIK DMBX1 NALF1 GRB2 LIN28A SAYSD1 TXLNG LDLR UBE2E3 ING5 SRSF1 EHF SMAD9 KPNB1 ILDR2 MYH10 ASAP1 SLIT1 ZNF652 SLC6A1 PTPN5 MAPK10 NHS HTT SNAP25 GFPT2 KSR1 GGA2 GPRIN2 TBC1D22B DCUN1D1 ACVR1C KIAA1549L UBN2 CA12 CDS2 GOLGA6L4 MAP3K2 MEGF11 SURF4 KAT7 CRP PMF1-BGLAP CNNM2 NTN1 MAPK14 RNF141 TRIM67 KDM7A EBF4 SMIM17 ARID2 BAHD1 GOLGA6D VANGL2 DLK1 METTL21A ADORA2B LIN7C FOXP4 AP5M1 C2CD2 MOB1B MSI2 ELMO1 RCOR3 IGSF3 SH3PXD2A NCAM1 SPTLC2 PTPRT TNRC18 NCBP3 NDST1 LSM12 ENAH SRP72 SEMA6A GPR135 TMX1 ZBTB14 GNG12 FOSB HAND2 GCC2 UBR5 PDP2 MAP2K7 RPGRIP1L SYNRG OSBPL10 ZNF800 PDK1 STK38L RUNX1 IFFO2 ARHGAP12 EDRF1 GLTP CNTN2 PITHD1 SLC25A16 TTC28 DST NABP1 NCS1 MDM4 PELI2 STOX2 H3-3B SATB2 NPTX2 EEPD1 NECTIN4 ERP44 TCIM SLC35F1 STAT1 TGOLN2 FEM1B PLEKHM1 FAM222A ABHD12B PRCP KIAA0232 ARL8B P2RY2 SRSF9 RNGTT ECE1 OTX2 TRAPPC8 DPY19L3 TET1 CNOT1 SERTAD2 HYCC2 PDLIM2 NPTXR ADGRD1 PEG10 RBP2 SRGAP2 ZNF638 LMNB1 CHST1 WSB1 SMG1 TMTC2 EYA1 TGFBR2 STAC SLC7A11 PDGFRA DIRAS2 SYT2 EN1 RPS6KA5 UST SMAP1 SPATA2 HOXA9 BRSK1 EPB41L1 PAPSS2 ZC3H12C EML1 PDLIM4 ELP6 TACC1 GDF11 NIPAL4 COL11A2 CCNT2 RNF38 DTX4 RARA CNN3 RAB27A EFNA2 SLC8A1 OPA1 SLK CDH5 FAM13A FAM133A SLITRK3 TLX1 FAM184A LIMK1 ONECUT3 SREK1 RETREG3 WASHC4 CA7 CCDC6 ST8SIA4 HOXC6 GRIA1 SET PCDH9 GOLGA6B RREB1 CNOT7 SLC39A10 DPYSL5 SCAMP3 TMCC1 KCNK12 YPEL3 CCDC88A GNB5 EFNB2 DCBLD2 GPD2 PRPF19 CHIC1 SAMD9L SHOC2 SLC26A11 LYSMD3 KLF3 MOSPD3 STAG1 GRIN2B HUNK USP49 FAAP100 TMEM123 MGAT4B BHLHE41 EIF2S2 ZNF385A GDF6 BAK1 HEG1 B3GNT7 ZMYM4 CADM1 SAMTOR GRAMD2A HGF ELOVL4 FLRT3 NACC2 NEUROD4 BEX3 CRKL E2F7 UGCG ROBO1 MDGA1 ADCY2 ZBTB37 HOXA13 SPTY2D1 CAPN7 EPB41L4A UBE2F MDN1 VGLL3 SH3RF1 CSE1L TMEM248 XPR1 GPR174 WNK1 SGMS1 GABBR2 CNR1 KLHDC8A AFF4 NBEAL1 VWDE PLEKHH1 RNF146 ELAVL2 DDB1 SOX7 ARRDC4 PTGR3 MMD FGD6 RAB33B LYPD3 CDIP1 MFHAS1 CCDC120 PTGDR ADGRA3 MAGI3 JAG1 SEMA7A SLC10A7 BBX RLIM CLPP TRIP4 SIK1 IPO7 INSM1 TRMT2A SCN1A GXYLT1 DENND11 PRICKLE1 PIK3C2A POTEM FIGN BMI1 PFKM CCNJ FOXN3 MATN3 PAPPA SUCO MARCHF8 FAAP24 PTCHD1 ZHX1 SAMD12 DCX CPNE2 CLSTN2 MBOAT2 SOCS5 WDTC1 UAP1 PLPPR5 DRP2 KCMF1 GAB1 RGS17 NRBF2 MVB12B EIF5 COX7B NMRK1 FOSL2 ISL1 NXT2 GATA6 CACNA1A DAB2IP SP1 MED13L NEO1 MBD5 CLCN3 ARHGEF11 PACS1 SFMBT1 PAX6 UBXN7 SLC29A4 PKIA BLOC1S5 NR2F2 MEIS2 TPD52L2 DCP1A BEND3 CPD AMMECR1L NREP HIC1 NCAN RAP1B IPMK MPPED2 PTGFRN SFPQ CCNY CDR2L RGPD6 TOX4 KMT2C LEP ELOVL6 KCNA4 TAL1 PDPN TBC1D25 KIRREL1 CA10 TNRC6B KIAA1549 MIPOL1 CKAP4 CDC6 TRAF3 ZEB1 MED13 GLRA2 OTUD7A CCDC88C FAM193B DENND5B HYCC1 UBE2D1 XCR1 TRERF1 MAP3K4 MSI1 CCN4 PLAA ADAM10 GATA2 SRPK2 CCDC149 KLF4 NIPBL COL27A1 FAM78A MNT RALGAPA2 HSPD1 SH3BGRL2 NRARP H3-5 KMT2A LBH NCOA1 ITPKC ATXN3 CLP1 DCC NR2F6 EPB41L2 SNX18 LASP1 SALL4 COL26A1 COL21A1 NEK2 BTG2 RGPD4 ZNF488 PPME1 POTEG SCD TMEFF1 ATP11B FOXQ1 NUS1 KLHL18 MARCKS KPNA6 BMP3 RAB39B TMEM170B SLC39A11 MTSS2 ORC5 HIVEP3 ACOT11 GMPS NOVA1 AFAP1 RGS6 FGF14 PHC2 SOX11 KCNK10 EDAR NRIP2 SLC6A6 BMPR2 KCNK2 NOL4 ID3 RSBN1 PPM1E E2F6 PCM1 HCN4 CTDSPL CCDC92 DYNLL2 RO60 RPS6KB1 TMEM91 MTURN AFF3 ANK2 DOCK11 SOS1 RELN ARFGEF1 HDAC4 CBFA2T3 LSAMP NEURL4 FBXW7 FUT9 CHRM2 MIER3 TMEM178B KCNAB1 RSBN1L ADAM19 RBPMS2 NPAT DGKI VAV3 KCNMB4 MAP4K5 SASH1 MED12L DNAJB1 FAM177A1 NFIB URGCP ZBTB42 PHB1 UBE2E2 DNAAF9 HSD17B8 FADS1 SGPP1 LDLRAD3 SRCIN1 GNA13 ZNF618 EEIG1 ABHD5 FRMPD3 CBFB PSME3IP1 TMEM25 MIEF1 PDE3A CTH PNRC2 PPP4C RAB15 CD2AP TANC2 TAOK1 VAT1L GCC1 ZCCHC24 RND3 CCDC71 GALNT7 ABHD17B MAN2A1 PTPN4 SCYL3 CBX5 ABL2 POU2F3 TMEM170A UBE2W JMJD1C CLCN6 MED1 KCNA1 MN1 NAV3 SMAD2 ITGA2 RGL2 GCNT2 FXR2 ADGRG6 TMEM132E JADE2 GPAM TAS2R5 MAFG PLCE1 TMEM64 POU2F1 VEGFC NALF2 TBC1D4 HAO1 LIN28B RRAS DIDO1 TMEM167A ARID1B CDON DNAJC3 DOT1L NFE2L2 WNT3A KBTBD8 SLC39A13 RASGEF1B CSF1 CISD2 KBTBD11 PRELID2 DCAF17 UBE2N CABLES1 CAPZA1 BAZ2B NRP2 TNPO1 CDK18 DCUN1D4 CALN1 ARB2A PRMT8 WDR7 INO80D ERC2 MAPK6 MYT1 NEDD4 NRK ABCA1 HBEGF NAIF1 BZW1 SLIT2 KIF3A SLC22A23 ZNF185 PIK3CA PDS5B MAPK8IP3 KCNA6 KDM3A SEMA6D PAIP2B HNF4G LRAT APPBP2 ATXN10 FKBP14 SV2A KPNA3 ATP2B1 ZC3H12D DIRAS1 SRL APLNR CACNG2 LANCL3 IKZF1 MTDH SIX1 TSPAN14 MAPKAPK3 RAD51D KCNJ3 PCDH1 SEC61A1 PPIF STK35 ZFP36L1 GSPT2 TNR GALNT3 C1orf52 F3 ZNF385D FBXL20 CPEB4 RET TXNIP SYDE1 RCAN2 UBE2NL MLLT10 ITGA5 GOLGA6L10 TFEB RNF144A HLX FOXP2 DAZAP2 TRABD BICC1 COLGALT2 GRM5 SLC38A4 ZBTB39 CTDSP2 SLCO3A1 IRS1 POM121C TSTD2 STK40 LIFR NFASC GPR61 PDK3 SIPA1L3 BACE1 PURA CITED2 POFUT1 DLL4 CDS1 SYNDIG1 CABLES2 SPINDOC NIBAN1 ALDH4A1 DLG2 SMARCA2 SKOR1 MME LZTS3 PCGF3 PELI3 PALM2AKAP2 RASD2 CDH24 ZNF827 CECR2 ERG STIM2 PNISR ADCY3 MACROH2A1 TMEM151B PPARGC1A MUC19 HOXB8 RAI14 AMD1 LRP6 MINPP1 MARCHF5 SIRT1 ARF3 GPATCH2 ABCA12 ARMC8 ERMP1 TFDP2 EDEM3 ZZZ3 WDFY2 AMER2 NCOA7 MTMR4 MAN2A2 TGIF2 OTULIN MDFI RIPOR2 RYBP NF1 PLXNC1 DDX6 ABCB9 CCT3 RNF182 FBXO33 SS18 GAREM1 RAB24 SFXN2 BRSK2 NEUROD6 AK2 EIF2B3 NPEPPS ARHGAP21 ARHGEF37 NAPEPLD NGFR RBM15B KCNN3 ARID3A GHR DCPH1 PLEKHH2 ZMAT3 LHX1 SLC9A7 CAND1 KPNA5 RAB20 C19orf81 SCN3B THRB ATP5MC3 CDYL2 KCNJ6 INSR CHTF8 UBR1 SORL1 FOXN4 KAT6A GAD1 AGFG1 FUBP1 PTBP2 SOWAHA TUB HECTD1 TRIM23 ZC3H12B TLNRD1 ATP9A PGAP1 TENT4A PHF20 YWHAB PEAK1 LOX PLCL2 CREB1 NFAT5 HMGB3 MED14 FOXO4 PDE3B SP4 THAP2 MSANTD3-TMEFF1 VCL NEK6 G6PC3 RNPEPL1 SAR1A FZD3 STAB2 GALNT5 GOLGA6A SLC25A25 RPL36A-HNRNPH2 MYOCD AKIRIN1 CSRNP1 EN2 UPF1 MANEAL GTF2A2 CASC3 SLC24A4 THAP1 PEDS1-UBE2V1 DEPDC1B MSL1 AXIN1 UBE2K FBLN2 OAF GSK3B SLC35F3 LPCAT1 RERE STRN4 VWC2L MIER2 VPS4B FAM133B PPFIA2 DVL2 SHE N4BP1 VANGL1 ZNF784 PPARG TCEANC2 IGF1 CNOT6 CREBRF ACTA2 C11orf87 FBXO30 PAIP2 LMTK2 CABP1 ZNF462 PANK1 SOCS6 TMBIM6 CCNK BCL3 FRMD4A CEP135 SPTBN1 PRR12 ZBTB3 FNDC4 THAP11 STEAP3 ZNF608 LAPTM4B MAPK1 IKZF5 ATP10B EPHB2 LRATD2 DKK2 BCORL1 FBXO21 HAPLN1 GRIN2D ALDH1L2 SLC16A1 POGLUT1 DDAH1 VCAN RORA SMPD3 ACVR2A TCF4 TSC1 DDI2 NETO2 EYA4 NEURL1B PHGDH NDUFS4 CCM2 ZFP36L2 SLC30A7 NAA15 SHISA6 DROSHA STK32B AGPAT3 RUFY3 MEPCE SEM1 SMURF2 WEE1 TAF4 NFIA YPEL2 MOSMO ADAMTS5 DCP2 RAD54L2 RAB11FIP1 DUSP5 THOC1 SLC16A10 PDE7B AGO3 NRXN1 EGR3 SHH SCAI PDHX MPP2 SEC24A GNS CYB561D1 STK24 PTPN9 ARHGAP32 EPB41 SZRD1 SYT1 PLK2 ELL2 GPRIN3 NSD1 GREB1L TGFBR3 STIMATE EBF3 CPEB3 ONECUT2 TEX2 ATP8A1 SPRY2 GJA3 PGP SH2D3C AK4 CSDC2 SEC22A LRRFIP1 C10orf53 GPR75 STK39 SS18L1 DTX1 NKX3-2 UNKL DNAJC13 ZFHX3 GATAD2A COL3A1 LONRF1 GOLGA6C NAA50 NEBL TBC1D9B WBP1L ARX ITGA8 ALG9 EHD3 DCAF7 PHAF1 GOLGA8A FRYL PRKX SPG21 UNC13C COLQ GOLM1 RORB ARID4B KCTD16 USP42 CORO1C SPOPL DGKE HOXA10 NPAS3 RFX3 WNK3 VASH2 REPS1 ANKFY1 PLAG1 GORASP1 IRS4 PRKD1 GREM1 FAXC SETD7 CCNG1 PHLPP2 LCOR PLAGL2 CACYBP TMSB10 SBNO1 ZBTB20 GFPT1 QKI CTDSPL2 ZNF24 ZFHX4 PSEN1 NLN TGFBR1 PER2 PDE10A PGM2L1 C1orf21 PCNX1 SLC5A3 CCDC50 SUZ12 DDHD1 LMBR1L PLPPR1 ZNF395 PAX9 ZNF704 PIK3R1 CEMIP RPN1 RIMS3 NUP210 PDE1B HIP1 SNAI1 PITPNM2 MBTD1 HIPK3 PEDS1 PLAGL1 SMAD5 TEAD1 UBE2V1 PARD6B GRIK3 RASA2 DLGAP3 SAMD10 TMED5 OSER1 TAF3 PLXND1 RAPGEF2 NT5C1A BRPF3 ADAMTS10 GABRB1 PPIG FBRSL1 SFRP1 SFMBT2 MGAT1 ROR1 HOXA5 TMEM266 MICAL2
